Gene lists read by software from the paper's tables and supplementary files (Rummagene). Names were converted to human gene symbols, whatever the organism studied; row order is not kept.

Genes (20): THBS2, MAFF, OTUD1, CFI, RARA, PREX2, DDIT3, TYMP, PIM2, IER2, JUN, HMGA2, ST6GALNAC5, TTC9, KLF10, PIGA, KCNN4, CISH, ASPM, SKP2
Column: bonejointres-09-90.nxml--mRNA
Caption: 570 down-regulated were recognized. The first ten up-regulated and down-regulated mRNAs are outlined in **Table II**  The top ten up-regulated and down-regulated messenger RNAsTYMPASPMPREX2SKP2CFIHMGA2KCNN4TTC9THBS2ST6GALNAC5DDIT3IER2MAFFPIGAJUNRARACISHPIM2OTUD1KLF10

Paper: PMC7229307
